Gene lists read by software from the paper's tables and supplementary files (Rummagene). Names were converted to human gene symbols, whatever the organism studied; row order is not kept.

Genes (672): A4GALT, A4GNT, ABCC1, ABCC2, ABCC3, ABCC4, ABL1, ABL2, ACACA, ACAD8, ACE, ACHE, ACLY, ACOT1, ACSL4, ACSS2, ACSS3, ACVR2A, ACYP2, ADCY3, ADH1A, ADH4, ADH5, ADH6, ADH7, AGA, AGT, AICDA, AKR1A1, AKR1B10, AKR1C3, AKT1, AKT3, ALDH1A1, ALDH1A3, ALDH3A1, ALDH7A1, ALDOB, ALK, ALOX12, ALOX15, ALOX5, ALPP, AMD1, AMY2A, ANGPTL4, ANKRD1, ANPEP, ANXA3, APIP, APOA1, AQP1, AQP3, AQP4, ASNS, ASPG, ASPH, ASS1, ATAD2, ATM, ATP4A, ATP6V0D2, ATR, AURKB, AXL, B3GAT1, B4GALNT2, BAAT, BCAP31, BCAT1, BCHE, BLVRB, BMP1, BMPR1A, BMPR1B, BMX, BPNT2, BRAF, BRSK1, BTK, CA1, CA2, CA8, CA9, CAD, CALM1, CAMKK2, CASK, CAT, CBR1, CBS, CDC14A, CDC25A, CDC25C, CDK1, CDK10, CDK15, CDK2, CDK4, CDK7, CDK9, CDKL1, CDKL2, CDO1, CEL, CERS6, CFTR, CHDH, CHEK1, CHEK2, CHFR, CHI3L1, CHPT1, CHST2, CKB, CLCF1, CLK2, CLOCK, CMA1, CMPK2, COASY, COMT, COPA, COPB2, COX8A, CPOX, CPT1A, CRAT, CREBBP, CRISP3, CRYZ, CSF1R, CSK, CSNK1D, CSNK1E, CSNK2A1, CTBP1, CTSB, CTSC, CTSD, CTSE, CTSF, CTSK, CTSZ, CUBN, CYLD, CYP1A1, CYP2A6, CYP2B6, CYP2C19, CYP2D6, CYP2E1, CYP3A4, CYP4F3, DAPK1, DAPK2, DAPK3, DCLK1, DCTPP1, DDAH1, DDC, DDR1, DDR2, DECR1, DHDDS, DHDH, DHPS, DLD, DNM1L, DNMT1, DNMT3A, DNMT3B, DNMT3L, DOT1L, DPAGT1, DPYD, DPYSL3, DTD1, DUSP1, DUSP5, DUSP6, DUSP9, EBP, ECHS1, EEF1A1, EEF1A2, EEF2, EGFL8, EGFR, EHMT1, EHMT2, ENO1, EP300, EPHA1, EPHA10, EPHA2, EPHA5, EPHA8, EPHB1, EPHB2, EPHB4, EPHB6, EPHX1, ERBB2, ERBB3, ERN1, ESCO2, EYA1, EZH2, FABP1, FABP3, FABP5, FADS1, FADS2, FAS, FASN, FBP1, FBP2, FES, FGFR2, FGFR3, FH, FHIT, FKBP10, FKBP2, FKBP4, FKBP5, FLAD1, FLT1, FLT3, FLT4, FOLR1, FOSL1, FUT1, FUT2, FUT3, FUT4, FUT5, FUT6, FYN, GAD1, GAL3ST1, GALE, GALNS, GALNT1, GALNT18, GALNT2, GALNT5, GALNT6, GALNTL5, GBA3, GCLC, GFPT1, GGCT, GGH, GGT1, GGTLC3, GLB1, GLO1, GLS, GLS2, GLUL, GMPR2, GPAA1, GPI, GPX1, GPX2, GSTA1, GSTA3, GSTK1, GSTM1, GSTM3, GSTO2, GSTP1, GSTZ1, GUCY2C, GUSB, HACE1, HAS1, HCK, HCST, HDAC3, HDC, HIF1A, HIPK1, HIPK2, HK1, HK2, HLTF, HMGCR, HMOX1, HPD, HPGD, HPGDS, HPSE, HS6ST2, HSD11B2, HSD17B1, HSD17B2, HSD3B1, HTATIP2, IARS2, IDH1, IDH2, IDH3B, IDO1, IDUA, IGF1R, IKBKB, IKBKE, ILKAP, INPPL1, INSL3, INSR, IRAK1, ITCH, ITK, JAK1, JAK2, JAK3, KANK1, KAT2A, KAT5, KAT6B, KAT7, KDR, KIT, L1CAM, LATS2, LGMN, LIMK1, LIPF, LMTK3, LOC102724197, LOX, LOXL2, LYN, MAP2K4, MAP3K14, MAP3K5, MAP3K7, MAP3K8, MAP3K9, MAP4K1, MAP4K4, MAPK1, MAPK14, MAPK15, MAPK3, MAPK7, MAPK8, MAPK9, MARK1, MARK2, MASTL, MAT2A, MBOAT7, MCAT, MDM2, MDP1, MELK, MERTK, MET, METTL14, MGAT5, MIB1, MIF, MINK1, MLKL, MOS, MPO, MTAP, MTHFR, MTMR2, MTMR3, MUSK, MYLK, MYO5B, NAGLU, NAMPT, NAT1, NAT2, NCOA1, NDUFA13, NDUFA2, NDUFB6, NDUFS1, NDUFV1, NEDD4, NEDD4L, NEK3, NEK8, NEU1, NEU2, NGLY1, NME1, NME2, NNMT, NNT, NOS1, NOS3, NPC1, NPR1, NQO1, NQO2, NR1D1, NT5E, NTRK3, NUAK1, NUAK2, NUP35, NUP37, OGT, P4HA3, P4HB, PADI4, PARP1, PARP9, PDGFRA, PDGFRB, PDHA1, PDIA3, PDSS2, PDXK, PDXP, PFKFB1, PFKFB2, PFKFB3, PFKFB4, PGAM1, PIK3CA, PIK3CB, PIK3CD, PIK3CG, PIK3R4, PIM2, PIM3, PIP5KL1, PKMYT1, PLA2G15, PLA2G2A, PLCD1, PLCE1, PLCG1, PLCG2, PLCL1, PLIN2, PLK1, PLK2, PLK3, PLK4, PNPLA2, POLB, POLE, POLR1H, POLR3K, PON1, PPIA, PPIC, PPIL3, PPM1D, PPM1E, PPOX, PPP1R1A, PPP1R1B, PPP2R1A, PRDX1, PREP, PRKAA1, PRKAA2, PRKACB, PRKACG, PRKCA, PRKCB, PRKCH, PRKCI, PRKCZ, PRKD2, PRKD3, PRKDC, PRMT5, PRPF19, PRPF31, PSPH, PTEN, PTGDS, PTGR1, PTGS1, PTGS2, PTK2, PTK2B, PTK6, PTK7, PTPN11, PTPN3, PTPN4, PTPN6, PTPN9, PTPRA, PTPRC, PTPRD, PTPRF, PTPRG, PTPRH, PTPRT, PTPRZ1, PUS1, RBBP6, RBP1, RBP4, REG3A, RET, REV3L, RIPK1, RIPK2, RNF185, RNF2, ROCK1, ROCK2, RORA, ROS1, RPE65, RPN2, RPS6KA3, RPS6KB2, RRM1, RXRA, SAT1, SAT2, SBK1, SDC1, SDHA, SDHB, SDHC, SDHD, SEC11A, SETD7, SGK1, SGPP1, SGPP2, SHMT1, SHMT2, SI, SIAH1, SIAH2, SIRT1, SIRT5, SIRT6, SIRT7, SLC11A1, SLC12A3, SLC16A3, SLC16A4, SLC16A7, SLC18A2, SLC19A1, SLC19A3, SLC1A2, SLC1A5, SLC22A1, SLC22A16, SLC22A3, SLC23A2, SLC26A2, SLC27A5, SLC29A3, SLC29A4, SLC2A4, SLC35B4, SLC38A1, SLC39A1, SLC3A2, SLC4A1, SLC4A2, SLC5A5, SLC5A8, SLC6A2, SLC6A5, SLC6A6, SLC6A8, SLC7A1, SLC8A1, SLC9A1, SLCO2A1, SMYD2, SMYD3, SOD1, SOD2, SPEG, SRC, ST3GAL3, ST3GAL6, ST6GAL1, ST6GALNAC1, STAMBPL1, STK11, STK16, STK24, STK33, STK4, STS, STUB1, STYK1, SUCLG1, SULT1A1, SULT1E1, SUV39H1, SUV39H2, SYK, TAOK2, TBK1, TBL1X, TBL1XR1, TEK, TGFBR1, TGFBR2, TGM1, TGM2, TH, TK1, TKT, TKTL1, TLK1, TLK2, TM7SF2, TNK2, TNKS, TRDMT1, TRIB3, TRIM32, TRPM2, TRPM7, TTK, TTN, TXN, TYMP, TYMS, UBA2, UBE2C, UBE2E3, UBE2N, UBE2T, UBR2, UBR4, UBR5, UGCG, UGT1A10, UGT1A7, UGT1A9, UGT2B15, ULK1, UMPS, UPP1, UQCRC1, UQCRFS1, USP10, USP14, USP28, USP3, USP33, USP44, USP5, USP9X, WEE2, WNK1, WWOX, WWP1, WWP2, XDH, YES1, ZDHHC14, ZDHHC2
Column: mmc3.xlsx-Table_S3-Symbol

Genes (168): ABCC1, ABCC2, ABCC3, ABCC4, ACACA, ACE, ACHE, ACLY, ACSS2, ADH5, AGA, AGT, AICDA, AKT1, ALDH1A3, ALDH3A1, ALDH7A1, ALOX5, ALPP, ANPEP, AQP1, AQP4, ASNS, ASPH, ASS1, ATR, AXL, BAAT, BCAT1, CA2, CAD, CALM1, CAT, CBR1, CBS, CDO1, CFTR, CHDH, CHFR, CHPT1, CKB, COMT, CPOX, CRAT, CREBBP, CTSB, CTSC, CTSE, CTSK, CYP2E1, DDAH1, DDC, DECR1, DLD, DNMT1, DNMT3B, DPYD, EEF1A2, EEF2, EPHB4, FAS, FBP1, FH, FOLR1, GAD1, GCLC, GFPT1, GGCT, GGH, GGT1, GLB1, GLO1, GLS, GLS2, GLUL, GMPR2, GPI, GPX1, GPX2, GSTA1, GSTA3, GSTM1, GSTO2, GSTP1, GSTZ1, GUSB, HIF1A, HK2, HMOX1, HPD, HPGDS, IARS2, IDH1, IDH2, IDH3B, LOXL2, MAP3K14, MAPK8, MAT2A, MDM2, MIF, MPO, MTAP, MTHFR, MUSK, NNT, NOS1, NOS3, NQO1, NT5E, P4HA3, P4HB, PARP1, PFKFB1, PFKFB2, PFKFB3, PFKFB4, PGAM1, PLA2G2A, PLK2, POLB, PPIA, PPOX, PPP1R1B, PREP, PRKAA2, PTGS2, PTPRG, RRM1, SDHA, SDHB, SDHC, SDHD, SHMT1, SHMT2, SIRT1, SIRT6, SLC16A3, SLC16A7, SLC1A2, SLC27A5, SLC29A3, SLC2A4, SLC38A1, SLC5A5, SLC6A6, SLC6A8, SLC7A1, SLC9A1, SOD1, SRC, STK24, STUB1, SUCLG1, TAOK2, TBL1X, TGM1, TGM2, TH, TK1, TNK2, TXN, TYMP, TYMS, UMPS, UQCRFS1, XDH, YES1
Column: mmc4.xlsx-Graph_char-label

Paper: PMC11419903
